Paper: PMC9998327
Source: Rummagene, which extracts columns of genes from supplementary tables. Genes are given as human symbols even where the study used another organism, and not in the table's order.

Column: 40262_2022_Article_1194.nxml--Metabolic_pathway
Caption: together with the previously published continuous functions describing the physiology of the obese population [**1**]  Summary of study design and anthropometric parameters mean (range) for the ten drugs used for the model qualification in non-obese and obese individualsCYP3ACYP1A2CYP2E1UGT / SULTUGT2B7/2B4/2B15CYP2D6/2C19/1A2GFRGFR*CYP2C9
Genes (5): CYP1A2, RAPGEF5, CYP2E1, CYP2C9, CYP3A4
